Paper: PMC9095674
Gene lists read by software from the paper's tables and supplementary files (Rummagene). Names were converted to human gene symbols, whatever the organism studied; row order is not kept.

Column: 41467_2022_30216_MOESM3_ESM.xlsx-Figure_1D-Unnamed_3
Genes (8): KLRK1, CD226, CD69, KLRD1, TNFSF10, SELL, KLRC1, NCR3

Column: 41467_2022_30216_MOESM3_ESM.xlsx-Figure_S5D-Unnamed_3
Genes (11): IL6, IL18, IL2, IL22, IL27, IL9, IL17A, IL13, IL5, IL10, IL4
